Paper: PMC12714304
Source: Rummagene, which extracts columns of genes from supplementary tables. Genes are given as human symbols even where the study used another organism, and not in the table's order.

Column: v1.xml-Table_2-Nearest_gene
Genes (12): SLC4A7, CLCN6, KCNK3, HTR4, NOS3, SLC22A7, FBN2, WNT2B, APOE, LSP1, ST7L, CASZ1
